Paper: PMC11145399 (part 2 of 2)
Source: Rummagene, which extracts columns of genes from supplementary tables. Genes are given as human symbols even where the study used another organism, and not in the table's order.

Column: Table1.XLSX-Table_S1-Unnamed_42
Genes (24): ADH1C, ADH6, ALDH3A2, CBR1, CYP3A4, DGKQ, ENTPD4, G6PD, GAL3ST1, GGT5, HEPH, HMGCLL1, KMT5B, LAP3, LDHC, LPCAT2, NDUFB8, PIP4K2B, PLD4, PMM1, POLR2J2, ST6GAL1, UCKL1, UGT2B11

Column: Table1.XLSX-Table_S1-Unnamed_43
Genes (24): ADH7, ALDH1B1, ALDH3B1, ARSA, CBR3, CYP3A5, DGKK, ENTPD5, EZH1, FXN, GMPPB, GPX6, LCAT, LPCAT1, MDH1, NDUFB9, OXCT1, P4HA2, PLCB1, POLR2K, ST6GAL2, TK2, TXNDC12, UGT2B28

Column: Table1.XLSX-Table_S1-Unnamed_44
Genes (23): ADH4, ALDH3B2, ALDH7A1, CYP3A7, DGAT1, ENTPD6, EZH2, GMPPA, GPX6, GPX7, MDH2, MGAT3, NDUFB10, NEU1, OXCT2, P4HA3, PAFAH1B1, PLA2G10, PLCB2, POLR3A, TK1, UGT1A6, UGT2A1

Column: Table1.XLSX-Table_S1-Unnamed_45
Genes (23): AACS, ADH5, ALDH1A3, ALDH9A1, CYP3A7-CYP3A51P, DGAT2, GMDS, GPX2, GPX7, MGAT4A, NDUFB11, NEU3, NUDT16, P4HA1, PAFAH1B2, PLA2G2D, PLCB3, POLR3B, PRDM2, SDS, UGT1A4, UGT2A3, UMPS

Column: Table1.XLSX-Table_S1-Unnamed_46
Genes (22): ACAT2, ADH6, ALDH3A1, CMPK1, CYP4A11, GPX2, GPX3, ITPA, MGAT4B, MOGAT3, MPI, NDUFC1, NEU4, PAFAH1B3, PLA2G2E, PLCB4, POLR3C, PRDM6, PRODH2, SDSL, UGT1A1, UGT2B17

Column: Table1.XLSX-Table_S1-Unnamed_47
Genes (21): ACAT1, AKR1A1, CEL, FCSK, GOT1, GPX1, GPX3, MAOB, MGAT4D, NDUFC2, NEU2, PLA2G3, PLA2G7, PLCD1, POLR3D, PRDM9, RRM1, UGT1A3, UGT2A1, UGT2B11, XDH

Column: Table1.XLSX-Table_S1-Unnamed_48
Genes (21): ALDH2, FPGT, GLA, GOT2, GPX1, GPX5, HMGCS1, MAOA, MGAT5, NDUFC2-KCTD14, NUDT2, PAFAH2, PLA2G2F, PLCD3, PNPLA2, POLR3E, PRDM7, RRM2B, UGT2A3, UGT2B10, UGT2B28

Column: Table1.XLSX-Table_S1-Unnamed_49
Genes (19): ALDH3A2, AOX1, CAMKMT, GFUS, GMPS, GPX5, GPX8, HMGCS2, HOGA1, MGAT5B, PLA2G12A, PLCD4, PNPLA3, POLR1C, RRM2, SDHA, UGT1A6, UGT1A9, UGT2B17

Column: Table1.XLSX-Table_S1-Unnamed_50
Genes (17): ALDH1B1, CYP2E1, DAO, GMPR, GPX8, MGAT4C, NME6, PLA2G12B, PLCE1, PNLIP, POLR3K, SDHB, TMLHE, UGT1A4, UGT2A1, UGT2B11, UGT2B7

Column: Table1.XLSX-Table_S1-Unnamed_51
Genes (16): ALDH2, ALDH7A1, CYP2J2, GMPR2, GPX4, L3HYPDH, NME7, PLA2G1B, PLCG1, PNLIPRP1, POLR1D, SDHC, UGT1A1, UGT1A10, UGT2A3, UGT2B28

Column: Table1.XLSX-Table_S1-Unnamed_52
Genes (15): ALDH3A2, ALDH9A1, CYP2U1, GDA, NME2, ODC1, PLA2G5, PLCG2, PNLIPRP2, POLR3H, SDHD, UGT1A3, UGT1A6, UGT1A8, UGT2B17

Column: Table1.XLSX-Table_S1-Unnamed_53
Genes (15): ALDH1B1, ALDH3B1, CYP4A11, GUK1, NME4, PLA2G2A, PLCZ1, PNLIPRP3, POLR3GL, SRM, UGT1A4, UGT1A5, UGT2B10, UGT2B11, UQCRFS1

Column: Table1.XLSX-Table_S1-Unnamed_54
Genes (15): ALDH3B2, ALDH9A1, CYP2C19, LIPC, MT-CYB, NME1, PKM, PLA2G2C, PLCH1, POLR3G, SMS, UGT1A1, UGT1A9, UGT2B15, UGT2B28

Column: Table1.XLSX-Table_S1-Unnamed_55
Genes (15): ALDH1A3, BBOX1, CYC1, CYP4F8, LIPF, NME3, PKLR, PLA2G4E, PLCH2, POLR3F, RRM1, UGT1A3, UGT1A6, UGT1A7, UGT2B7

Column: Table1.XLSX-Table_S1-Unnamed_56
Genes (15): ALDH3A1, ALOX12, IMPA2, LIPG, NME1-NME2, PLA2G4A, PLOD1, POLA1, RRM1, RRM2B, UGT1A10, UGT1A4, UGT2B10, UGT2B4, UQCRC1

Column: Table1.XLSX-Table_S1-Unnamed_57
Genes (15): ACSS1, ALOX12B, DUT, IMPA1, JMJD7-PLA2G4B, LPL, PLOD2, POLA2, RRM2, RRM2B, UGT1A1, UGT1A8, UGT1A9, UGT2A2, UQCRC2

Column: Table1.XLSX-Table_S1-Unnamed_58
Genes (14): ACSS2, AGK, ALOX15B, BPNT2, COMT, MPO, PLA2G4B, PLOD3, PRIM1, RRM2, UGT1A3, UGT1A5, UGT2B7, UQCRH

Column: Table1.XLSX-Table_S1-Unnamed_59
Genes (14): CDIPT, COLGALT1, CYP2B6, DGUOK, GALM, LRTOMT, MGLL, NAT2, PLA2G4C, PRIM2, UGT1A10, UGT2B10, UGT2B15, UQCRHL

Column: Table1.XLSX-Table_S1-Unnamed_60
Genes (14): COLGALT2, CYP2C8, HSD17B3, ISYNA1, MOGAT1, NAT1, PGM1, PLA2G4D, POLD1, POLR1A, UGT1A7, UGT1A8, UGT1A9, UQCRB

Column: Table1.XLSX-Table_S1-Unnamed_61
Genes (12): CYP2C9, CYP2E1, INPP1, MOGAT2, PGM2, PLA2G4F, POLD2, POLR1B, UGT1A5, UGT2B4, UGT2B7, UQCRQ

Column: Table1.XLSX-Table_S1-Unnamed_62
Genes (12): EPHX2, G6PC1, GLA, GSTA5, INPP5K, PLA2G6, POLD3, POLR1H, UGT1A10, UGT2A2, UGT2B15, UQCR10

Column: Table1.XLSX-Table_S1-Unnamed_63
Genes (11): ALOX15, CYP3A5, G6PC2, GSTA2, INPP5J, PLB1, POLD4, POLR1F, UGT1A7, UGT1A8, UQCR11

Column: Table1.XLSX-Table_S1-Unnamed_64
Genes (10): AKR7A2, COX10, G6PC3, GSTA4, INPP5A, PLAAT3, POLE, POLR1E, UGT1A5, UGT2B4

Column: Table1.XLSX-Table_S1-Unnamed_65
Genes (10): ADPGK, AKR7A3, GSTO2, LPCAT2, MINPP1, MT-CO3, POLE2, POLR2A, UGT2A2, UGT2B15

Column: Table1.XLSX-Table_S1-Unnamed_66
Genes (10): ALDH3B1, BPGM, GSTM4, ITPKB, LPCAT1, MT-CO1, POLE3, POLR2B, RETSAT, UGT1A7

Column: Table1.XLSX-Table_S1-Unnamed_67
Genes (10): ALDH3B2, CYP27C1, GSTT2, ITPKA, LPCAT4, MINPP1, MT-CO2, POLE4, POLR2C, UGT2B4

Column: Table1.XLSX-Table_S1-Unnamed_68
Genes (9): ALDH1A3, COX4I2, GSTT1, ITPKC, LPCAT3, PCK1, POLR2D, UCK1, UGT2A2

Column: Table1.XLSX-Table_S1-Unnamed_69
Genes (9): ALDH3A1, COX4I1, CYP1A2, GSTM3, ITPK1, LYPLA1, PCK2, POLR2E, UCK2

Column: Table1.XLSX-Table_S1-Unnamed_70
Genes (8): ADH1A, COX5A, CYP2E1, IPMK, MGST1, PLA2G15, POLR2F, UCKL1

Column: Table1.XLSX-Table_S1-Unnamed_71
Genes (8): ADH1B, COX5B, CYP2C8, IPPK, LYPLA2, MGST3, NT5C2, POLR2G

Column: Table1.XLSX-Table_S1-Unnamed_72
Genes (8): ADH1C, COX6A1, CYP2A6, GSTP1, MIOX, NT5C1A, PNPLA6, POLR2H

Column: Table1.XLSX-Table_S1-Unnamed_73
Genes (7): ADH7, ALDH6A1, COX6A2, GSTM1, NT5C1B, PNPLA7, POLR2I

Column: Table1.XLSX-Table_S1-Unnamed_74
Genes (7): ADH4, COX6B1, GPCPD1, GSTM5, NT5C, POLR2L, TPI1

Column: Table1.XLSX-Table_S1-Unnamed_75
Genes (6): ADH5, CHAT, COX6B2, MGST2, NT5M, POLR2J

Column: Table1.XLSX-Table_S1-Unnamed_76
Genes (6): ACHE, ADH6, COX6C, GSTA1, NT5C3A, POLR2J3

Column: Table1.XLSX-Table_S1-Unnamed_77
Genes (5): CHKA, COX7A1, GSTM2, NT5C3B, POLR2J2

Column: Table1.XLSX-Table_S1-Unnamed_78
Genes (5): CHKB, COX7A2, GSTA3, NT5C1B-RDH14, POLR2K

Column: Table1.XLSX-Table_S1-Unnamed_79
Genes (5): COX7A2L, GSTO1, NT5E, PHOSPHO1, POLR3A

Column: Table1.XLSX-Table_S1-Unnamed_80
Genes (5): COX7B, GSTT2B, PCYT1B, POLR3B, UPP2

Column: Table1.XLSX-Table_S8-Unnamed_1
Genes (7): ALDH2, ALDH3A1, ALDH9A1, CNDP2, HDC, HNMT, MAOB

Column: Table1.XLSX-Table_S10-Supplemental_Table_10_Differential_gene_expression_between_the_high_metabolic_subcluster_and_the_low_metabolic_subcluster
Genes (1451): AADAC, AAMP, ABHD12, ABRACL, ACAA2, ACADVL, ACOT8, ACP1, ACSL5, ACTB, ACTG1, ACY1, ADAM9, ADH1C, ADH5, ADI1, ADIRF, ADISSP, ADRM1, AGPAT2, AGR2, AGR3, AHCY, AHI1, AHNAK, AIMP1, AIMP2, AK1, AK2, AK3, AKAP13, AKR1A1, AKR1C3, AKR7A2, AKR7A3, ALDH1A1, ALDH2, ALDOA, ALG3, ALKBH7, ANAPC11, ANGPTL4, ANKRD36C, ANP32A, ANP32B, ANXA1, ANXA11, ANXA13, ANXA2, ANXA3, ANXA4, ANXA5, AP1M2, AP1S1, AP2M1, AP2S1, AP3S1, APEX1, APH1A, APLP2, APMAP, APOL1, APP, APRT, AQP1, ARF1, ARF4, ARF5, ARGLU1, ARL1, ARL14, ARL2, ARL6IP1, ARMC10, ARPC1B, ARPC2, ARPC3, ARPC5L, ASAH1, ASCL2, ASPH, ASS1, ATG3, ATIC, ATP1A1, ATP1B1, ATP2A3, ATP5F1A, ATP5F1B, ATP5F1C, ATP5F1D, ATP5F1E, ATP5MC1, ATP5MC2, ATP5MC3, ATP5MF, ATP5MG, ATP5MJ, ATP5MK, ATP5PB, ATP5PD, ATP5PF, ATP6AP2, ATP6V0B, ATP6V0C, ATP6V0E1, ATP6V1F, ATP6V1G1, ATRAID, AUP1, AURKAIP1, AVPI1, BACE2, BAG1, BANF1, BAX, BBLN, BCAM, BCAP31, BCCIP, BCL2L1, BCL2L12, BIK, BOLA3, BRD2, BRI3, BRK1, BSG, BST2, BTF3, BTG1, BTG2, BUD23, BUD31, BZW2, C11orf98, C12orf75, C19orf33, C19orf53, C1QBP, C3, CA9, CACYBP, CALB2, CALD1, CALM1, CALM2, CALM3, CALML4, CALR, CAMK2N1, CAMTA1, CANX, CAPN1, CAPN8, CAPNS1, CAPZA2, CAPZB, CBR1, CBX3, CCDC25, CCDC47, CCL20, CCN1, CCN2, CCND1, CCND2, CCT2, CCT3, CCT4, CCT5, CCT6A, CCT7, CCT8, CD151, CD164, CD24, CD320, CD46, CD47, CD55, CD59, CD63, CD74, CD9, CD99, CDC123, CDC20, CDC42EP1, CDC42EP5, CDCA7, CDH17, CDK4, CDKN2A, CDKN3, CEACAM5, CEACAM6, CEBPD, CEBPG, CEMIP2, CENPV, CENPW, CES2, CFB, CFL1, CHCHD1, CHCHD10, CHCHD2, CHCHD3, CHCHD5, CHID1, CHMP2A, CHMP2B, CHMP3, CHMP4B, CHMP5, CHPF, CHURC1, CIAO2A, CIAO2B, CIB1, CISD1, CISD3, CKAP4, CKS1B, CKS2, CLDN1, CLDN15, CLDN23, CLDN3, CLDN4, CLDN7, CLIC1, CLNS1A, CLPP, CLTA, CLTB, CLU, CMPK1, CNBP, CNIH1, CNIH4, CNOT7, COA3, COA4, COA6, COMMD6, COMT, COPS5, COPS6, COPS9, COPZ1, COQ4, COTL1, COX14, COX16, COX20, COX4I1, COX5A, COX5B, COX6A1, COX6B1, COX6C, COX7A2, COX7A2L, COX7B, COX7C, COX8A, COXFA4, CPNE1, CPNE3, CPS1, CRB3, CREB3L1, CRIP1, CRLS1, CRTAP, CRYL1, CS, CSKMT, CSNK2B, CST3, CSTB, CTNNB1, CTSA, CTSB, CTSE, CTSH, CTTN, CUTA, CXADR, CXCL1, CXCL16, CXCL2, CXCL3, CXCL5, CXCL8, CYB5A, CYB5B, CYC1, CYCS, CYP3A5, CYSTM1, DAD1, DAP3, DBI, DBNDD2, DCAF13, DCTPP1, DCUN1D5, DCXR, DDAH2, DDOST, DDRGK1, DDT, DDX3X, DDX5, DECR1, DEFB1, DEGS2, DEK, DGUOK, DKC1, DLD, DMAC1, DMKN, DNAJC12, DNAJC15, DNAJC19, DNPEP, DNPH1, DPM3, DPY30, DSC2, DSG2, DSP, DSTN, DTD1, DTYMK, DUOX2, DUSP23, DUT, DYNC2I2, DYNLL1, DYNLRB1, DYNLT1, EBAG9, EBNA1BP2, EBP, EBPL, ECH1, ECHS1, EDN1, EEF1A1, EEF1B2, EEF1D, EEF1E1, EEF1G, EEF2, EFNA1, EI24, EIF1AX, EIF2A, EIF2S2, EIF2S3, EIF3D, EIF3E, EIF3F, EIF3H, EIF3I, EIF3K, EIF3L, EIF3M, EIF4B, EIF4E2, EIF4EBP1, EIF4H, EIF5A, EIF6, ELF3, ELOC, ELOVL1, EMC10, EMC6, EMD, EMP2, ENO1, ENY2, EPCAM, EPHA2, EPS8L1, ERG28, ERGIC3, ERH, ERN2, ERP29, ERRFI1, ESD, ETFA, ETFB, ETHE1, EXOSC4, EXOSC5, F11R, FABP1, FABP2, FABP5, FAM120A, FAM162A, FAM174C, FAM177A1, FAU, FBL, FCGRT, FDFT1, FDPS, FDX1, FERMT1, FHL2, FIBP, FIS1, FKBP10, FKBP1A, FKBP3, FKBP4, FN1, FOSL1, FTH1, FTL, FUCA2, FUNDC2, FUOM, FXYD3, FXYD5, GABARAP, GABARAPL2, GADD45B, GADD45GIP1, GAL, GALNT3, GAPDH, GATM, GCNT3, GCSH, GDF15, GDI2, GFUS, GGCT, GGH, GHITM, GID8, GKN1, GKN2, GLO1, GLRX3, GMDS, GNB2, GNG10, GNG5, GOLM1, GPAA1, GPC3, GPI, GPR160, GPRC5A, GPX2, GPX4, GRHPR, GRINA, GRN, GRSF1, GSKIP, GSN, GSTA1, GSTM3, GSTM4, GSTO1, GSTP1, GTF2A2, GTF2E2, GTF3A, GTF3C6, GUK1, H1-0, H2AC11, H2AC17, H2AZ1, H2AZ2, H2BC3, H3-3A, H4C3, HACD3, HADH, HADHA, HAX1, HDAC1, HDDC2, HDGF, HEBP1, HEBP2, HEXB, HEXIM1, HIBADH, HIGD2A, HINT1, HINT2, HLA-A, HLA-B, HLA-DPA1, HLA-DRA, HLA-DRB1, HLA-E, HLA-F, HM13, HMGA1, HMGB1, HMGB3, HMGCS2, HMGN1, HMGN2, HMGN3, HNRNPA1, HNRNPA3, HNRNPC, HNRNPF, HNRNPK, HPRT1, HS3ST1, HSBP1, HSBP1L1, HSD17B10, HSD17B12, HSD17B2, HSP90AB1, HSP90B1, HSPA1A, HSPA1B, HSPA5, HSPA6, HSPA8, HSPBP1, HSPD1, HSPE1, HSPH1, HTATIP2, HTRA1, IARS2, ID2, IDH1, IDH2, IER2, IER3IP1, IFI6, IFIH1, IFIT3, IFITM1, IFITM2, IFITM3, IFNGR2, IFRD1, IFRD2, IGBP1, IGFBP2, IGFBP3, IGFBP4, IGFL2, IL18, ILF2, IMP3, IMP4, IMPDH2, INTS6, ISOC2, ITM2B, ITPA, JAGN1, JCHAIN, JPT1, JTB, JUN, JUNB, JUND, JUP, KCNK1, KDELR1, KDELR2, KDELR3, KGD4, KIF5B, KLK1, KLK10, KLK11, KRT10, KRT17, KRT18, KRT19, KRT7, KRT8, KRTCAP2, KRTCAP3, KXD1, LACTB2, LAD1, LAGE3, LAMC2, LAMP1, LAMTOR1, LAMTOR2, LAMTOR4, LAMTOR5, LAPTM4A, LAPTM4B, LCN2, LDHA, LDHB, LGALS1, LGALS2, LGALS3, LGALS3BP, LGALS4, LGALS9C, LIMA1, LMAN1, LMAN2, LMO4, LRRC59, LSM2, LSM3, LSM4, LSM5, LSM7, LSR, LTAP1, LTBR, LY6E, LYPLA1, LYZ, MACROH2A1, MAF1, MAFB, MAL2, MALL, MALSU1, MANBAL, MANF, MAP3K13, MAPK13, MARCKSL1, MCM7, MCRIP2, MCTS1, MCUR1, MDH1, MDH2, MDK, MEA1, MED29, MEST, METTL26, METTL5, MFAP2, MFF, MGST1, MGST2, MGST3, MIA, MIB2, MICALL2, MICOS10, MIEN1, MIF, MIMS2, MISP, MKKS, MLEC, MLF2, MMADHC, MMP1, MORF4L2, MPC2, MPLKIP, MPST, MRPL11, MRPL13, MRPL14, MRPL15, MRPL16, MRPL17, MRPL18, MRPL19, MRPL20, MRPL21, MRPL24, MRPL27, MRPL3, MRPL32, MRPL33, MRPL34, MRPL36, MRPL37, MRPL4, MRPL41, MRPL42, MRPL43, MRPL47, MRPL51, MRPL52, MRPL57, MRPS12, MRPS15, MRPS16, MRPS17, MRPS18B, MRPS2, MRPS21, MRPS23, MRPS24, MRPS26, MRPS33, MRPS34, MRPS35, MRPS5, MSLN, MT-ATP8, MT-CO2, MT-CO3, MT-CYB, MT-ND1, MT-ND2, MT-ND4L, MT-ND5, MT1E, MT1G, MT2A, MTCH1, MTCH2, MTDH, MTHFS, MTLN, MUC1, MUC13, MUC17, MUC5AC, MUCL3, MXD1, MYC, MYDGF, MYL12B, MYL6, MYO15B, MZT2A, MZT2B, N4BP2L2, NAA10, NAA20, NAA38, NABP2, NACA, NANS, NAP1L1, NARF, NARS1, NAXE, NBL1, NCOA7, NDUFA1, NDUFA10, NDUFA12, NDUFA2, NDUFA5, NDUFA6, NDUFA7, NDUFA8, NDUFA9, NDUFAB1, NDUFAF3, NDUFAF8, NDUFB10, NDUFB11, NDUFB2, NDUFB3, NDUFB4, NDUFB5, NDUFB6, NDUFB9, NDUFC1, NDUFC2, NDUFS2, NDUFS3, NDUFS4, NDUFS5, NDUFS6, NDUFS8, NDUFV1, NDUFV2, NECTIN2, NEDD8, NELFCD, NENF, NET1, NGRN, NHERF1, NHP2, NIFK, NIT2, NME1, NME2, NME4, NMU, NNMT, NOL7, NOLC1, NONO, NOP10, NOP16, NPC2, NPDC1, NPM1, NQO1, NSFL1C, NUCKS1, NUCLEOLIN, NUDT21, NUDT5, NUPR1, NUTF2, OAS1, OAT, OCIAD1, OCIAD2, ODC1, OLA1, ORMDL2, OSER1, OST4, OSTC, OXA1L, P4HB, PA2G4, PABPC1, PAFAH1B3, PAICS, PAM16, PARD6B, PARK7, PARP1, PCBD1, PCBP1, PCLAF, PCNA, PDAP1, PDCD2, PDCD5, PDCD6, PDHA1, PDIA3, PDIA4, PDIA6, PDLIM1, PDZD11, PDZD8, PDZK1IP1, PEBP1, PEPD, PERP, PFDN2, PFDN4, PFN1, PGAM1, PGD, PGK1, PGLS, PGRMC1, PHB1, PHB2, PHGDH, PHLDA2, PI3, PIGT, PIK3R3, PKM, PLA2G2A, PLAAT3, PLAC8, PLBD1, PLEK2, PLK3, PLLP, PLOD3, PLP2, PLPP2, PLS1, PLS3, PLTP, PNKD, POLD2, POLDIP2, POLR1D, POLR2A, POLR2E, POLR2F, POLR2G, POLR2H, POLR2I, POLR2J, POLR2K, POMP, PON2, POP4, POP7, PPA1, PPA2, PPCS, PPDPF, PPIA, PPIB, PPIC, PPM1G, PPP1CA, PPP1CC, PPP1R10, PPP1R14B, PPP1R15A, PPP1R1B, PPP2R1A, PPP4C, PRAP1, PRDX1, PRDX2, PRDX3, PRDX4, PRDX5, PRDX6, PRELID1, PRELID3B, PRKDC, PRMT1, PROCR, PRPF40A, PRR13, PRR15, PRR15L, PRSS3, PSCA, PSENEN, PSMA1, PSMA2, PSMA3, PSMA4, PSMA5, PSMA6, PSMA7, PSMB1, PSMB2, PSMB3, PSMB5, PSMB6, PSMB7, PSMC1, PSMC4, PSMC5, PSMD1, PSMD14, PSMD2, PSMD3, PSMD4, PSMD7, PSMD8, PSME1, PSME2, PSMF1, PSMG2, PSMG4, PTGES2, PTGES3, PTMA, PTMS, PTP4A1, PTP4A2, PTRHD1, PTS, PTTG1, PUF60, PYCARD, PYCR1, PYURF, RAB10, RAB11A, RAB13, RAB1A, RAB25, RAB2A, RAB34, RAB4A, RAB5C, RAB5IF, RAB7A, RAC1, RACK1, RAD21, RAD23A, RAD23B, RALA, RALY, RAMP1, RAN, RANBP1, RARRES1, RASD1, RASEF, RBCK1, RBIS, RBM17, RBM3, RBM47, RBM8A, RBX1, RCC1, RCN1, RCN2, REG1A, REG4, RER1, REXO2, RHEB, RHOA, RHOC, RHOD, RNASE1, RNASEK, RNASET2, RNF114, RNF181, RNF213, RNF7, RNPEP, RNPS1, ROMO1, RPA3, RPL10, RPL10A, RPL11, RPL12, RPL13, RPL13A, RPL14, RPL15, RPL17, RPL18, RPL18A, RPL19, RPL21, RPL22, RPL22L1, RPL23, RPL23A, RPL24, RPL26, RPL26L1, RPL27, RPL27A, RPL28, RPL29, RPL3, RPL30, RPL31, RPL32, RPL34, RPL35, RPL35A, RPL36, RPL36A, RPL36AL, RPL37, RPL37A, RPL39, RPL4, RPL41, RPL5, RPL6, RPL7, RPL7A, RPL8, RPL9, RPLP0, RPLP1, RPLP2, RPN1, RPN2, RPP21, RPS10, RPS11, RPS12, RPS13, RPS14, RPS15, RPS15A, RPS16, RPS17, RPS18, RPS19, RPS19BP1, RPS2, RPS20, RPS21, RPS23, RPS24, RPS25, RPS26, RPS27, RPS27A, RPS27L, RPS28, RPS29, RPS3, RPS3A, RPS4X, RPS4Y1, RPS5, RPS6, RPS7, RPS8, RPS9, RPSA, RSL1D1, RSRP1, RTF2, RTN4, RTRAF, RUVBL2, S100A10, S100A11, S100A13, S100A14, S100A16, S100A4, S100A6, SAP18, SBDS, SCCPDH, SCP2, SDC1, SDC4, SDCBP2, SDF4, SDHA, SDHAF3, SDHB, SDHC, SDHD, SEC11A, SEC13, SEC61B, SEC61G, SELENOF, SELENOH, SELENOS, SELENOW, SEM1, SEPHS2, SERBP1, SERF2, SERINC2, SERP1, SERPINA1, SERPINB1, SERPINB5, SERPINB6, SERPING1, SERPINH1, SET, SF3B6, SFN, SFT2D1, SH3YL1, SHISA5, SHMT2, SIGMAR1, SIVA1, SKP1, SLC12A2, SLC25A1, SLC25A3, SLC25A39, SLC25A5, SLC25A6, SLC38A2, SLC39A1, SLC39A14, SLC39A4, SLC39A7, SLC40A1, SLC50A1, SLC52A2, SLC6A14, SLIRP, SLPI, SMAGP, SMDT1, SMIM15, SMIM24, SMIM26, SMS, SNRPA, SNRPA1, SNRPB, SNRPB2, SNRPC, SNRPD1, SNRPD2, SNRPD3, SNRPE, SNRPF, SNRPG, SNU13, SNX3, SNX5, SOD1, SON, SOX9, SPCS1, SPINT1, SPINT2, SPR, SPTBN1, SQSTM1, SRGN, SRI, SRM, SRP14, SRP72, SRP9, SRPK1, SRPRB, SRRM2, SRSF5, SRSF7, SRSF9, SSB, SSBP1, SSR1, SSR2, SSR3, SSRP1, SSU72, ST13, ST14, STAT3, STAU1, STEAP1, STMN1, STMP1, STOML2, STRAP, STUB1, SUB1, SUCLG1, SUCLG2, SUMF2, SUMO1, SUMO2, SYNCRIP, SYNGR2, SYPL1, SYTL2, TACSTD2, TAF9, TAGLN2, TALDO1, TAX1BP1, TBCA, TBCB, TCEA1, TCF25, TCIRG1, TECR, TESC, TEX264, TFF1, TFF3, TFG, TGIF1, TGM2, THEM6, THOC7, TIMCC, TIMM10, TIMM13, TIMM17A, TIMM17B, TIMM23, TIMM50, TIMM8B, TIMP1, TINAGL1, TKT, TLE4, TM4SF1, TM4SF20, TM4SF5, TM9SF2, TM9SF3, TMA7, TMBIM1, TMBIM4, TMBIM6, TMCO1, TMED10, TMED2, TMED3, TMED4, TMED9, TMEM106C, TMEM123, TMEM141, TMEM147, TMEM14A, TMEM14B, TMEM14C, TMEM167A, TMEM176A, TMEM176B, TMEM179B, TMEM183A, TMEM205, TMEM208, TMEM219, TMEM230, TMEM256, TMEM258, TMEM45B, TMEM54, TMEM59, TMEM97, TMEM98, TMPRSS4, TMSB10, TMSB4X, TNFRSF10D, TNFRSF12A, TNFRSF1A, TNFRSF21, TNS4, TOMM20, TOMM22, TOMM40, TOMM5, TOMM7, TPD52, TPD52L2, TPI1, TPM1, TPM2, TPM3, TPRKB, TPT1, TRAF4, TRAP1, TRAPPC1, TRIB1, TRIM15, TRIP6, TRIR, TRMT112, TSC22D3, TSEN34, TSPAN1, TSPAN13, TSPAN15, TSPAN3, TSPAN8, TSPO, TSPYL2, TST, TSTD1, TUBA1B, TUBA1C, TUBB, TUFM, TWF1, TXN, TXN2, TXNDC12, TXNDC17, TXNL1, TXNL4A, TYMS, UBA52, UBB, UBC, UBD, UBE2C, UBE2E3, UBE2I, UBE2N, UBE2T, UBE2V1, UBE2V2, UBL5, UBXN4, UCHL3, UFC1, UQCC3, UQCR10, UQCR11, UQCRB, UQCRC1, UQCRC2, UQCRFS1, UQCRH, UQCRQ, URI1, USH1C, UXT, VAMP3, VAMP8, VAPA, VDAC1, VDAC2, VDAC3, VIL1, VILL, VPS25, VPS29, VPS35, VSIG2, VSNL1, VTI1B, WARS1, WDR83OS, WFDC2, WSB1, XRCC5, XRCC6, XRN2, YBX1, YBX3, YIF1A, YWHAB, YWHAE, YWHAQ, YWHAZ, ZC3H15, ZDHHC12, ZFP36L1, ZFP36L2, ZG16B, ZNF511, ZNF593, ZNF706, ZNHIT1
